Paper: PMC12528613
Source: Rummagene, which extracts columns of genes from supplementary tables. Genes are given as human symbols even where the study used another organism, and not in the table's order.

Column: 262_2025_4192_MOESM1_ESM.docx-0-Gene
Genes (18): ARG1, CCR4, CCR5, CCR7, CCR9, CD163, CD80, CD86, CXCL10, CXCL11, CXCL13, CXCL9, GAPDH, IL10, IL12B, IL1B, MRC1, NOS2

Column: 262_2025_4192_MOESM1_ESM.docx-1-id
Genes (5): CXCL10, CXCL11, CXCL13, CXCL9, CXCR3

Column: 262_2025_4192_MOESM1_ESM.docx-2-id
Genes (101): ADAM12, ADGRE2, ALOX5AP, ANKRD22, C5AR1, CCL19, CCL5, CCN4, CCR7, CD163, CD2, CD27, CD274, CD38, CD3D, CD3E, CD3G, CD40LG, CD5, CD79A, CD96, COL8A1, CRISPLD2, CSF1R, CXCL10, CXCL11, CXCL13, CXCL9, CXCR2, CXCR3, ETV7, FCGR3B, FCRL5, FCRLA, FGF7, FN1, FOXP3, FPR1, GABRQ, GBP1, GBP4, GBP5, GIMAP7, GPR171, GZMM, HLA-B, HLA-F, HTR7, HTRA4, ICOS, IDO1, IGSF21, IL2RG, IRF4, ITGBL1, ITK, JCHAIN, KLRB1, KRTDAP, LAX1, LRRC15, LTA, LY9, MS4A1, MS4A7, MZB1, NR4A3, NUGGC, OR2I1, P2RX1, P2RY8, PLA2G2D, PRB3, PSMB9, S1PR4, SELL, SERPINE1, SFRP4, SH2D1A, SIGLEC5, SIRPG, SIT1, SLAMF1, SLAMF6, SLAMF7, SLC38A8, SLCO2B1, STAB1, TAP1, TBX21, TESPA1, TIGIT, TMEM59L, TNFRSF17, TNFSF13B, UBASH3A, UBD, VCAN, VGF, VSIG4, WFIKKN2
